Paper: PMC12854048
Source: Rummagene, which extracts columns of genes from supplementary tables. Genes are given as human symbols even where the study used another organism, and not in the table's order.

Column: mmc1.docx-1-AGER
Genes (48): CCL26, CCL27, ANGPT1, CCL5, CD70, CD93, CCL17, CD274, CD46, CCL23, CCL28, CCL19, CCL4, CCL20, CD83, AREG, CCL25, CCL21, CCL24, CCL3, CCL22, CHI3L1, CEACAM5, AGRP, CCL7, BMP7, CCL1, CD27, CCL14, CCL2, CCL8, ANXA1, BST2, CCL11, CD80, C1QA, CD276, CD3E, CD40LG, BDNF, CCL15, CD200, CCL16, CD200R1, ANGPT2, CD4, CD40, CCL13

Column: mmc1.docx-1-CLEC4A
Genes (49): FGF19, CXCL1, CTLA4, GDF2, FLT4, CXCL5, EGF, HLA-DRA, FURIN, FGF23, FASLG, CNTF, HGF, CXCL12, CSF2RB, GDF15, HAVCR1, FLT3LG, CXADR, GZMA, CXCL16, CXCL6, GZMB, CST7, GFAP, CSF1R, EPO, ICAM1, FTH1, CX3CL1, CXCL13, CXCL3, CXCL8, CXCL11, CRP, CTF1, FGF2, CXCL2, CTSS, FLT1, CXCL9, FGF21, CXCL10, CSF3R, GRN, CSF2, CSF1, CXCL14, CSF3

Column: mmc1.docx-1-ICOSLG
Genes (43): IL22, IL32, IL2RB, IL10RB, IL17A, IL10, IL16, IL36B, IL17B, IL15RA, IL18BP, IL13, IFNA2, IFNW1, IL24, IL12RB1, IL34, IL11, IL13RA2, IL17C, IL19, IKBKG, IL2, IL18, IL17RA, IFNA1, IL18R1, IL17F, IFNG, IL1R1, IL33, IL1B, IL17RB, IL1R2, IFNL1, IL12B, IL2RA, IL27, IL15, IFNB1, IL36A, IL33R, IL20

Column: mmc1.docx-1-IL36G
Genes (48): MICB, NAMPT, IL6R, PTX3, MICA, MERTK, IL6ST, PDCD1, MPO, NGF, NTF3, IL5, S100A12, IL7R, PDCD1LG2, IL4R, IL5RA, NCR1, S100A9, IL4, IL7, MMP1, OSM, KLRK1, MMP9, LAMP3, LCN2, MMP12, IL9, LIF, SCG2, MMP3, LILRB2, KDR, OSMR, LGALS9, LTA, MMP8, IL6, IL3RA, KNG1, MIF, PDGFA, MUC16, PDGFB, IRAK4, KITLG, LAG3

Column: mmc1.docx-1-SDC1
Genes (47): VSNL1, TNFRSF11B, TNFSF11, VEGFA, TNFRSF14, VCAM1, TNFRSF17, TNFRSF9, TAFA5, TNFSF10, TNFSF12, VEGFC, TREM1, WNT16, SPP1, SIRPA, TREM2, TEK, TNFRSF21, TGFB1, TNFRSF13B, SELE, TNFSF8, SLAMF1, TNFSF14, TNFRSF1A, TIMP2, TNFRSF11A, TNFRSF13C, TNFSF18, THBS2, TIMP1, TNFRSF4, THPO, TNFRSF1B, TNFRSF18, TLR3, VSTM1, TNFSF9, SELP, TNF, TNFSF13, TNFRSF8, TNFSF4, VEGFD, WNT7A, TNFSF15

Column: mmc1.docx-2-Marker
Genes (39): AREG, LIF, CCL7, GFAP, IL4, FURIN, IL10, PTX3, VSNL1, CCL23, S100A12, CHI3L1, IL33, CSF3, HGF, TNFSF11, IKBKG, TAFA5, SPP1, IL18BP, IL18, CST7, TNFSF10, IL1RN, MMP8, CALCA, IRAK4, OSM, IL6, CRP, IL15, TIMP1, IL33R, MIF, WNT16, TNFSF14, EPO, BST2, FGF21

Column: mmc1.docx-3-Marker
Genes (77): TREM2, MPO, OSMR, CCL11, FLT3LG, MMP1, GDF2, IL12RB1, CCL15, CCL28, MMP12, LGALS9, TNFSF9, TNFSF12, MICA, C1QA, GDF15, LCN2, IKBKG, IL2, KDR, IL16, LAMP3, CD70, IL5RA, IFNW1, CCL14, MMP9, VCAM1, CCL1, CTLA4, CCL3, HAVCR1, CXCL10, IL3RA, IL1R1, ANGPT1, TNFRSF13B, IL15RA, IL18, TNFRSF4, FURIN, CHI3L1, LAG3, CD80, FGF19, FGF21, NAMPT, SIRPA, LILRB2, KITLG, TREM1, TNFSF15, TNFSF4, CD276, CCL27, IRAK4, CEACAM5, CXCL16, GRN, CXCL9, WNT7A, TGFB1, HLA-DRA, IL9, NCR1, TIMP1, WNT16, IL5, SELP, VEGFD, TNFRSF11B, CCL4, FGF2, FTH1, TNFRSF17, CCL13

Column: mmc1.docx-3-Marker_1
Genes (79): CXCL11, CXCL14, CXCL13, TNFRSF1B, IL1RN, CD83, IL24, FGF23, CD4, CLEC4A, IL36G, CXCL2, LTA, CX3CL1, THPO, TAFA5, AGER, SELE, S100A12, IL32, IL4R, IL22, CXCL8, CCL26, IL17F, SDC1, IL34, CSF1R, TNFSF11, KNG1, CCL21, CD3E, CD200R1, IL33, AGRP, S100A9, IL17RA, AREG, NGF, IL15, CD274, CSF3, TNFRSF13C, TNFSF10, THBS2, IL27, CCL5, IL36B, CST7, TNF, IL18R1, IL6R, KLRK1, PDCD1, CXCL6, IL11, CXCL12, BST2, IL17B, CSF2RB, BMP7, CXADR, ANXA1, CCL25, IL33R, IL7R, IL1R2, TNFRSF8, IFNG, CCL22, IL17C, GZMA, PDGFA, ICOSLG, FASLG, VSNL1, MUC16, SCG2, IL17A
